Paper: PMC12169988
Gene lists read by software from the paper's tables and supplementary files (Rummagene). Names were converted to human gene symbols, whatever the organism studied; row order is not kept.

Column: tcr-14-05-2690-supplementary.pdf-0-Supplementary; tcr-14-05-2690-supplementary.pdf-0-Unnamed_1
Genes (23): EXO1, LIG1, MLH1, MLH3, MSH2, MSH3, MSH6, PCNA, PMS2, POLD1, POLD2, POLD3, POLD4, RFC1, RFC2, RFC3, RFC4, RFC5, RPA1, RPA2, RPA3, RPA4, SSBP1
